Paper: PMC5896495
Source: Rummagene, which extracts columns of genes from supplementary tables. Genes are given as human symbols even where the study used another organism, and not in the table's order.

Column: peerj-06-4615-s004.xlsx-sort_by_miRNA_name-Unnamed_2; peerj-06-4615-s004.xlsx-sort_by_gene_symbol-Unnamed_2
Caption: than one mRNA, such as mun-miR-2954-3p, which is predicted to target 129 budgerigar genes (**Table S4**)  The list of predicted multiple miRNAs target genes  Click here for additional data file
Genes (1534): AACS, AARS2, ABHD17B, ABHD17C, ABHD2, ABI1, ABLIM1, ABLIM3, ABR, ABRAXAS2, ABTB1, ACBD5, ACER2, ACO1, ACOT13, ACSBG1, ACTN1, ACVR1, ACVR2A, ADAMTS1, ADAMTS17, ADARB2, ADCK1, ADGRA3, ADGRG4, ADGRL2, ADGRL4, ADHFE1, ADI1, ADIPOR2, ADK, ADNP, ADORA2A, ADPRHL1, ADSS2, AEBP2, AFG3L2, AFTPH, AGAP1, AGK, AGL, AGO1, AGO3, AGR2, AIDA, AK8, AKAP13, AKAP9, AKR1A1, AKT1, AKTIP, ALDH1A2, ALG9, ALYREF, AMER2, ANAPC2, ANAPC4, ANAPC7, ANK3, ANKRD10, ANKRD17, ANKRD37, ANO10, ANXA5, AP1G1, AP1M1, AP1S2, AP2M1, AP3B1, AP3M1, AP3S1, API5, APOBEC2, APP, APPBP2, AQP4, AREL1, ARF1, ARF4, ARF6, ARFGEF1, ARHGAP42, ARHGEF3, ARID2, ARIH1, ARIH2, ARL3, ARL5A, ARL6IP5, ARMH3, ARPC3, ARRDC1, ARVCF, ASAP1, ASH1L, ASNS, ASS1, ATAD1, ATG12, ATG16L1, ATG4A, ATG5, ATL2, ATOX1, ATP1A1, ATP23, ATP2A2, ATP2C1, ATP6V1A, ATP6V1C1, ATP6V1D, ATP6V1E1, ATP6V1G1, ATP6V1H, ATP8A1, ATPAF2, ATPSCKMT, ATXN7L1, AUTS2, AVL9, AZI2, AZIN1, B3GALNT2, B3GALT1, B3GNT7, B9D1, BAG3, BAIAP2, BAP1, BCKDHB, BCL11A, BCL9, BEND4, BEND7, BHMT, BIRC6, BIVM, BLMH, BMF, BMP2, BMP7, BMPR1B, BNIP1, BOD1, BPGM, BPTF, BRAF, BRCC3, BRD7, BRSK2, BTAF1, BTBD2, BTD, BUD23, BYSL, BZW1, C1QBP, C1QTNF12, C3AR1, C5orf15, CA9, CABLES1, CABLES2, CABP1, CACNA1D, CACNB2, CACNB4, CACNG3, CACUL1, CADM2, CADPS, CALM3, CAMK1D, CAMK2A, CAMK4, CAMKK2, CAMSAP1, CAMSAP2, CAND1, CANX, CAP1, CAPZA1, CARD11, CASD1, CASK, CASTOR2, CAV1, CBFB, CBL, CBLL1, CBLN4, CBY1, CCDC102A, CCDC39, CCDC43, CCDC6, CCDC80, CCDC93, CCN2, CCNC, CCND2, CCNE1, CCT4, CD151, CD164, CD36, CDC40, CDC42BPB, CDC50A, CDC73, CDCA4, CDH11, CDH12, CDH2, CDH6, CDHR1, CDIN1, CDK17, CDKN2AIP, CDV3, CEBPZ, CECR2, CELF1, CEP170, CFAP20, CFAP69, CFAP77, CFL2, CHCHD2, CHCHD4, CHD4, CHD7, CHD9, CHFR, CHKA, CHMP2B, CHMP6, CHN1, CHPT1, CHRDL1, CHRM2, CHST1, CHST10, CHST15, CHST9, CHSY3, CHTOP, CIAPIN1, CIRBP, CKAP5, CKLF, CKMT1A, CLASP2, CLEC3A, CLK4, CLMN, CLNS1A, CLSTN1, CLTB, CLTC, CLUH, CMAS, CMPK1, CMSS1, CNBP, CNDP2, CNEP1R1, CNKSR3, CNNM2, CNOT11, CNOT4, CNOT6, CNOT7, CNOT9, CNR1, CNTN2, COG6, COL10A1, COL12A1, COL2A1, COL3A1, COL4A1, COPA, COPS2, COPS4, COPS7A, COPS7B, COQ2, CPNE7, CPSF3, CPSF4, CPT1A, CRADD, CREB1, CREBBP, CREBL2, CRHR2, CRK, CSDE1, CSMD3, CSNK1G1, CSNK1G3, CSNK2A2, CSTF1, CTBP1, CTDSPL2, CTLA4, CTNNBIP1, CTNND2, CTSD, CTTNBP2, CUL3, CXCL12, CXCL14, CYGB, CYTH4, CZIB, DACH1, DACH2, DBT, DCAF1, DCAF17, DCBLD1, DCTN3, DCUN1D2, DCUN1D4, DDX18, DDX31, DDX3X, DDX41, DDX46, DDX47, DENND2A, DENND2B, DENND4A, DENR, DEPDC5, DERL2, DESI1, DESI2, DHTKD1, DHX35, DHX40, DIP2A, DIP2B, DIP2C, DIRAS2, DLD, DLG1, DLGAP2, DLL4, DLST, DNAI7, DNAJC18, DNAJC19, DNAJC6, DNAJC7, DNAJC8, DNM1, DOCK4, DPF3, DPM2, DPP10, DPP8, DPY19L1, DPYSL2, DR1, DSTYK, DTD1, DTNA, DTNB, DTX2, DUSP1, DUSP10, DUSP19, DUSP6, DYNC1H1, DYNC1I1, DYNC1LI1, DYNC1LI2, DYNLL2, DYNLT1, E2F5, EAF1, EBAG9, EBF1, EBF2, EDARADD, EDIL3, EEF1A1, EEF1AKMT1, EEF1E1, EFCAB14, EFTUD2, EGF, EHD3, EIF2B2, EIF2S3, EIF4H, EIF5A2, ELAC1, ELAVL2, ELF1, ELF2, ELMOD1, ELMOD2, ELOC, ELOVL1, ELP3, EMC1, ENPEP, ENPP2, EP400, EPB41L2, EPC1, EPHA5, EPHB1, EPS15, EREG, ERGIC1, ERI3, ERRFI1, ESRRG, ESS2, ETF1, ETS2, ETV6, EXOC1, EXOC7, EXOSC9, EXT1, EZH2, FAF1, FAF2, FAM107B, FAM110B, FAM131B, FAM171A1, FAM20A, FAM20B, FAM53A, FAP, FARSB, FAT1, FAT2, FBLN5, FBN2, FBXL14, FBXL2, FBXO25, FBXO45, FBXO7, FBXO8, FBXW11, FEM1A, FEM1C, FEV, FEZF2, FGF13, FGF14, FGF16, FGF9, FHOD1, FIG4, FIGN, FKBP1B, FKBP4, FLRT2, FLRT3, FMR1, FOSL2, FOXG1, FOXP1, FOXP2, FPGT, FSTL4, FUNDC1, FYN, FYTTD1, FZD8, G3BP1, GAB1, GABRA1, GABRA2, GABRG2, GADD45G, GALNT1, GALNT11, GALNT3, GALNT7, GALNTL6, GAS7, GATA4, GATB, GDAP2, GDF10, GDI2, GEM, GFI1B, GGA3, GGCT, GGNBP2, GGPS1, GID4, GID8, GIGYF2, GJB1, GJB7, GJC1, GKAP1, GLCCI1, GLO1, GLOD4, GLS, GLUD1, GLYR1, GMFB, GMPS, GNAI3, GNAL, GNAZ, GNB4, GNG10, GNPDA2, GNPNAT1, GOLGA7, GOLM2, GOLPH3, GOLT1B, GORASP2, GOT1, GPBP1L1, GPHN, GPI, GPM6A, GPM6B, GPR107, GPR158, GPR34, GPR85, GPT2, GRB2, GREM1, GRIA1, GRIA2, GRIA4, GRIK2, GRIN1, GRM8, GRP, GRPEL1, GSTO1, GTF2E1, GTF3C3, GTPBP6, GUCY2C, GYG1, HACE1, HADHB, HARS1, HDAC8, HDAC9, HEATR1, HECTD1, HERC4, HHIP, HIBADH, HIF1A, HIF1AN, HIVEP1, HMBOX1, HMGB1, HMGB3, HMGCR, HNF1A, HNF4A, HNRNPA0, HNRNPA2B1, HNRNPA3, HNRNPH1, HNRNPK, HOOK1, HOOK3, HOXA3, HOXA6, HOXB5, HOXD10, HP1BP3, HPCAL1, HS2ST1, HS3ST5, HS6ST2, HSF2, HSPA9, HSPB7, HSPD1, HTATSF1, HTRA1, HVCN1, ICA1, ID2, ID4, IER3IP1, IFFO1, IFT52, IFT74, IGF2BP3, IGF2R, IGFBP5, IGSF21, IL18R1, ING4, INIP, INO80, INPP5A, INPP5B, INPP5J, INSIG1, INTS10, INTS15, INTS4, IQGAP2, IQSEC1, IREB2, IRF2, ISCU, ITGA8, ITGA9, ITGAV, ITGB5, ITM2A, ITPR1, ITPRID2, JAK2, JAKMIP1, JAM3, JAZF1, JMJD6, JMJD7, JPH1, JPT1, JUN, KANK1, KAT14, KAT7, KBTBD11, KBTBD2, KCNAB1, KCNF1, KCNJ3, KCNK2, KCNQ1, KCNS2, KCTD15, KCTD6, KCTD7, KCTD8, KDM2B, KDM3B, KDM4B, KDM6A, KHDRBS1, KHDRBS2, KHDRBS3, KIAA0930, KIAA1549, KICS2, KIDINS220, KIF1A, KIF1B, KIF26A, KIF26B, KIF3B, KIF5C, KIFAP3, KIFBP, KIT, KITLG, KLF3, KLF6, KLHDC2, KLHL13, KLHL14, KLHL29, KLHL3, KMT2A, KMT2C, KMT5B, KNTC1, KPNA3, KRR1, LAMP1, LAMTOR3, LANCL2, LAPTM4A, LARGE1, LARP4B, LARP7, LARS2, LATS2, LCOR, LDAF1, LGALSL, LHFPL6, LHX6, LHX9, LIN28B, LIN7A, LIN7C, LINGO1, LINGO2, LMAN1, LMO2, LNX1, LNX2, LONRF1, LPCAT1, LPCAT3, LPIN2, LRIT2, LRP12, LRP8, LRPPRC, LRRTM1, LRRTM2, LSM14A, LSM5, LSM7, LTA4H, LTO1, LUZP2, LYRM2, LYRM4, LYRM7, LYSMD2, LZTFL1, MACROD2, MAD2L2, MAGI3, MAGT1, MAML1, MAP1LC3B, MAP3K2, MAP3K3, MAP3K5, MAP4K3, MAP4K4, MAP7, MAPK1, MAPK11, MAPK14, MAPK8, MAPK8IP3, MAPKAP1, MAPRE1, MAPRE2, MARCHF11, MARCHF5, MARCHF7, MARK1, MASP1, MAT1A, MATN4, MBNL1, MBNL2, MBP, MBTPS1, MCC, MCCC2, MCUR1, MDGA1, MDGA2, MEAF6, MED1, MED12, MED13, MED20, MED23, MED31, MED8, MED9, MEIG1, MEIS2, MEOX2, METAP1, MFAP5, MFN2, MIB2, MICAL3, MICALL1, MICU3, MIPOL1, MKLN1, MKRN1, MLEC, MLF2, MLXIP, MMP13, MMP16, MNT, MOB1A, MPP1, MPPED1, MRM2, MRPL15, MRPL32, MRPL46, MSRB3, MTCL3, MTF1, MTMR2, MTRES1, MTRR, MTUS2, MXD4, MXI1, MXRA5, MYB, MYCBP2, MYEF2, MYO10, MYO5A, MYO6, NAA15, NADK, NAMPT, NAP1L4, NARF, NAV2, NAV3, NAXE, NCALD, NCAM1, NCBP2, NCK2, NCLN, NCOR1, NDP, NDRG1, NDUFAF1, NDUFB5, NEFL, NEFM, NEGR1, NEK9, NELL1, NEUROD6, NEXN, NFIA, NFIB, NFKB1, NFYA, NFYC, NHP2, NKX6-2, NLGN1, NLK, NME5, NMT2, NOC3L, NOD1, NOL11, NOL9, NONO, NOP2, NPC2, NR0B1, NR1H4, NR2E1, NR3C2, NR4A3, NR5A2, NRBF2, NRP1, NSF, NSMF, NSUN2, NSUN4, NTAQ1, NTF3, NTNG1, NTRK3, NUBP2, NUCKS1, NUDC, NUF2, NUP155, NXN, NXPH1, OAT, ODF2, OGA, OGFOD1, OGFR, OLA1, OLFM3, OSBPL2, OSBPL6, OSGIN1, OSR1, OSTC, OTC, PACC1, PACSIN2, PAFAH1B1, PAICS, PAIP1, PAIP2, PAN3, PAPPA, PAPSS2, PARD3, PATJ, PAX7, PBRM1, PBX3, PCCA, PCDH20, PCID2, PCMT1, PCMTD2, PDE6C, PDE7A, PDE7B, PDE8B, PDGFC, PDGFRA, PDGFRL, PDIA3, PDIA4, PDIA6, PDP2, PDPK1, PDS5B, PECR, PELI2, PEPD, PEX16, PFDN1, PGAM1, PGRMC2, PGS1, PHACTR3, PHAF1, PHB2, PHF12, PHF20, PHF21A, PHKA2, PHOSPHO2, PHYH, PHYKPL, PID1, PIGC, PIGT, PIK3R3, PIP5K1B, PITHD1, PITPNB, PKIA, PKP4, PLA1A, PLAA, PLCB4, PLCH2, PLEKHA5, PLEKHF2, PLK2, PLLP, PLOD1, PLXNA2, PMF1, PMPCB, PNISR, PNN, PODN, POGLUT3, POLA1, POLR1C, POLR2J, POLR3F, POP4, POP5, PPARGC1A, PPHLN1, PPIF, PPIL2, PPL, PPP1R12A, PPP1R16B, PPP1R9A, PPP2R2A, PPP2R3B, PPP2R5E, PPP3CB, PPP4R2, PRDX1, PRDX4, PRDX6, PREP, PRICKLE1, PRIMPOL, PRKACB, PRKAR1B, PRKCB, PRKCH, PRKD1, PROX1, PRPF38B, PRPF8, PRPS1, PRPS2, PRPSAP1, PRR5, PRSS23, PRTG, PRXL2C, PSMB2, PSMC1, PSMC3, PSMC3IP, PSMD10, PSMD12, PSME3, PTBP2, PTGER3, PTGES3L, PTP4A2, PTPA, PTPN1, PTPN4, PTPRD, PTPRF, PTPRK, PTPRM, PTPRS, PTRHD1, PTS, PUM1, PWP1, PXDC1, PXN, QRICH1, QRSL1, QTMAN, R3HDM2, RAB12, RAB18, RAB1A, RAB21, RAB22A, RAB28, RAB35, RAB39A, RAB3IL1, RAB4A, RAB5A, RAB5C, RAB8B, RABGAP1, RABGGTB, RAC3, RAD1, RAD21, RAF1, RALA, RALGAPA1, RALYL, RANBP9, RAP2C, RAPGEF2, RARS2, RASGRP3, RB1CC1, RBFOX1, RBM12, RBM18, RBM24, RBM25, RBM28, RBM39, RCN2, RCOR1, RDH10, RDH12, RELN, RER1, REXO2, RFC1, RFX4, RFX7, RFXANK, RFXAP, RGR, RGS10, RGS5, RGS7, RHEB, RHOA, RHOBTB1, RHOC, RICTOR, RIMS4, RNF103, RNF111, RNF126, RNF149, RNF185, RNF19A, RNF217, RNMT, ROR1, RORB, RPA1, RPL3, RPL37A, RPL39, RPN2, RPP38, RRAD, RRAS2, RREB1, RRM2B, RRP7A, RSBN1L, RSL24D1, RSPO3, RSPRY1, RTF1, RUFY1, RUNDC3B, RUNX1T1, RWDD4, RYK, S100A1, SALL1, SALL3, SAMD12, SAMTOR, SATB1, SBNO1, SCAF8, SCAI, SCG5, SCHIP1, SCML2, SCN2A, SCOC, SCRN1, SCUBE1, SCUBE2, SDC1, SDC4, SDCBP, SDCCAG8, SDHD, SEC31A, SEMA3A, SEMA3D, SEMA6D, SENP6, SEPTIN11, SEPTIN3, SEPTIN6, SEPTIN7, SERF1A, SERHL2, SERINC3, SERPINC1, SERPINE2, SERTAD2, SESN1, SET, SETD3, SETD6, SH3BGRL3, SH3GLB2, SH3RF1, SH3RF3, SHC4, SHF, SHISAL2A, SHOC1, SHOC2, SHROOM3, SKIC3, SKP1, SLAIN2, SLC12A4, SLC13A5, SLC18B1, SLC1A3, SLC24A1, SLC24A4, SLC25A28, SLC25A5, SLC25A6, SLC26A5, SLC27A4, SLC30A1, SLC30A9, SLC31A1, SLC35A1, SLC35B3, SLC35E1, SLC35F5, SLC35G2, SLC38A9, SLC39A13, SLC43A2, SLC66A2, SLC68A1, SLC6A13, SLC6A2, SLC71A1, SLU7, SLX9, SMAD3, SMAP2, SMG1, SMG7, SMG8, SMIM11, SMIM13, SMIM14, SMYD2, SNAI2, SNAP91, SNCA, SNCB, SNCG, SNRK, SNTB1, SNTG1, SNX10, SNX16, SNX33, SNX4, SNX7, SNX8, SOCS5, SOCS6, SORBS2, SORL1, SOX10, SPARC, SPATA2, SPATA7, SPCS3, SPG7, SPI1, SPPL3, SPRED1, SPRED2, SPRING1, SPTLC2, SREK1, SRF, SRGAP1, SRM, SRP14, SRP54, SRP72, SRPK2, SRSF10, SRSF11, SRSF2, SS18, SSB, SSBP3, ST6GAL1, STAG1, STAG2, STAU2, STK24, STMN2, STMN4, STMP1, STON2, STRAP, STRN, STX2, STYX, SUCO, SUDS3, SUGT1, SULF1, SUMO2, SUPT3H, SUPT4H1, SURF1, SUSD4, SUSD6, SUV39H2, SUZ12, SVIL, SYNCRIP, SYNGR1, SYT1, TAC1, TAF1, TAF11, TAF2, TAF4, TAF5, TAFA1, TAFA2, TAMM41, TAOK3, TARBP1, TARDBP, TASP1, TBC1D1, TBC1D13, TBC1D8, TBC1D9B, TBCE, TBL1X, TBL1XR1, TBP, TBX5, TCF12, TCTN2, TDP1, TDRD3, TEK, TET2, TFDP1, TFG, TGFBR1, TGFBR2, THAP4, THRAP3, THSD4, THSD7B, THUMPD3, TIAL1, TIAM1, TIAM2, TIMM22, TIMM23, TIMM9, TIMP3, TJP1, TJP2, TLE1, TLE3, TLE4, TLK2, TLL2, TM2D1, TM6SF1, TM9SF3, TMBIM1, TMCC1, TMCC2, TMEM165, TMEM175, TMEM196, TMEM222, TMEM229B, TMEM233, TMEM243, TMEM41A, TMEM47, TMEM50B, TMEM65, TMOD3, TMPO, TMSB15A, TMSB4X, TMTC1, TNFRSF11B, TNFRSF21, TNIK, TNK2, TNPO1, TOMM6, TOR1A, TOX3, TPBG, TPP2, TRABD2B, TRAF3IP2, TRAP1, TRAPPC10, TRAPPC11, TRIB2, TRIM8, TRIO, TRMT10A, TRMT61A, TRPM7, TSG101, TSLIG1, TSPAN7, TSTD3P, TTC1, TTC17, TTC21B, TTC7B, TTC9, TTL, TUB, TUBGCP3, TUBGCP6, TULP3, TVP23B, TXN2, TXNDC12, TXNDC17, TYMS, TYRO3, UBA2, UBAC2, UBB, UBE2D1, UBE2G1, UBE2H, UBE2I, UBE2K, UBE2L3, UBE2V2, UBE2Z, UBE4B, UBL3, UBL7, UBQLN1, UBR4, UBTD1, UBXN4, UBXN7, UFD1, UGGT1, UHRF2, ULK1, ULK2, UMPS, UNC5C, UPF2, UQCC5, UQCC6, UROS, USO1, USP14, USP15, USP25, USP31, USP32, USP34, USP37, USP47, USP54, USP7, UTP23, UTP4, VAPA, VAV3, VBP1, VCPIP1, VDAC1, VDAC3, VGLL4, VLDLR, VMP1, VPS18, VPS35, VPS54, VSTM2A, WAC, WASL, WBP2, WBP4, WDR1, WDR20, WDR4, WDR47, WDR77, WDR82, WDTC1, WFDC1, WIPI1, WNK1, WNK2, WSB1, WSB2, WSCD2, WWC2, WWOX, XBP1, XKR6, XPO1, XPO6, XPOT, YAP1, YEATS4, YIPF6, YLPM1, YME1L1, YPEL2, YTHDF1, YWHAB, YWHAE, ZBED4, ZBTB10, ZBTB2, ZBTB26, ZBTB7A, ZC3H7A, ZDHHC13, ZDHHC14, ZDHHC20, ZDHHC23, ZEB1, ZFAND3, ZFAND6, ZFYVE1, ZFYVE19, ZFYVE28, ZIC1, ZMPSTE24, ZMYND11, ZMYND19, ZNF281, ZNF384, ZNF391, ZNF462, ZNF521, ZNF827, ZNRF2, ZSWIM5, ZSWIM6, ZSWIM8, ZZEF1
